Paper: PMC3585852
Gene lists read by software from the paper's tables and supplementary files (Rummagene). Names were converted to human gene symbols, whatever the organism studied; row order is not kept.

Column: pone.0057820.s003.docx-0-Supplementary_Table_3A_1
Caption: Gene expression data from CD4+T–cells, CD8+T–cells, B–cells, monocytes and dendritic cells. (DOCX)  Click here for additional data file
Genes (19): ICOS, IL17A, IL10, IL21, TNFSF14, IFNG, LTBR, RORC, TNFRSF14, HLX, GATA3, IL21R, TGFB1, IL4, LTB, LTA, TBX21, IL23R, TNF

Column: pone.0057820.s003.docx-1-Supplementary_Table_3B
Caption: Gene expression data from CD4+T–cells, CD8+T–cells, B–cells, monocytes and dendritic cells. (DOCX)  Click here for additional data file
Genes (14): LTA, IL10, LTBR, IL1B, IL12A, LTB, TNFSF14, JCHAIN, IL6, IFNG, IL21R, IL12B, TNF, TNFRSF14

Column: pone.0057820.s003.docx-2-Supplementary_Table_3C
Caption: Gene expression data from CD4+T–cells, CD8+T–cells, B–cells, monocytes and dendritic cells. (DOCX)  Click here for additional data file
Genes (12): IL1B, IL6, LTB, TNF, LTBR, IL12B, TNFSF14, IL12A, TNFRSF14, IL10, IL21R, LTA

Column: pone.0057820.s001.docx-0-Table_S1A_2
Caption: Lists of antibodies and TaqMan gene expression assays used in the studies. (DOCX)  Click here for additional data file
Genes (12): CD70, IL15, CD80, CD14, SDC1, CD38, CD27, CCR7, CD86, CD83, CD40, CD19

Column: pone.0057820.s001.docx-1-Table_S1B
Caption: Lists of antibodies and TaqMan gene expression assays used in the studies. (DOCX)  Click here for additional data file
Genes (26): ICOS, TBX21, IFNG, CASC3, TGFB1, GATA3, LTA, JCHAIN, IL23R, LTBR, TNF, RORC, IL12A, IL21R, TNFRSF14, IL12B, IL17A, LTB, IL6, IL10, TNFSF14, IL4, IL1B, UBE2D2, UBC, IL21
